Paper: PMC6156147
Gene lists read by software from the paper's tables and supplementary files (Rummagene). Names were converted to human gene symbols, whatever the organism studied; row order is not kept.

Column: fimmu-09-02142.nxml--Gene
Caption: Atlas, www.proteinatlas.org (15, 16) was performed. Selected lipid droplet-associated proteins are summarized in Table **2**  Candidate antigens in acquired generalized lipodystrophyFABP4PLIN1ADIPOQLIPEPLIN4CIDECPNPLA2CFDLEPCIDEAACACBGYG2TUSC5LGALS12ACVR1C
Genes (15): ACACB, ACVR1C, ADIPOQ, CFD, CIDEA, CIDEC, FABP4, GYG2, LEP, LGALS12, LIPE, PLIN1, PLIN4, PNPLA2, TRARG1
